Source: Rummagene, which extracts columns of genes from supplementary tables. Genes are given as human symbols even where the study used another organism, and not in the table's order.

Genes (5): S1PR1, S1PR2, S1PR3, S1PR4, S1PR5
Column: v1.xml-Table_1-Receptors

Paper: PMC7409382
